Paper: PMC11887452
Gene lists read by software from the paper's tables and supplementary files (Rummagene). Names were converted to human gene symbols, whatever the organism studied; row order is not kept.

Column: ja4c08175_si_001.pdf-2-Unnamed_6
Genes (10): ARHGDIA, STAT3, PRMT1, MAP4, CSNK2A1, CARM1, CRABP2, CDK1, SNRPB, WTAP
